Paper: PMC9014315
Gene lists read by software from the paper's tables and supplementary files (Rummagene). Names were converted to human gene symbols, whatever the organism studied; row order is not kept.

Column: main.nxml--CX-25
Caption: comprising 623 TNBC and 527 non-TNBC samples, were downloaded from NCBI GEO (https://www.ncbi.nlm.nih.gov/gds) (Supplementary **Table 1**)  Selected gene features after ML with their log Fold change and Kaplan-Meier Log Rank P-valueGeneARDACH1ERBB4ESR1FOXA1PGRAFF3BCL11APOU2AF1ZNF521MUC16CDKN2ATGFBR2WIF1NRKCOL2A1LRP1BS100A7WNK4TNFRSF17
Genes (25): ABCC11, ATP7B, BBOX1, BCHE, CAPN6, CCN6, CT83, CXCL5, HORMAD1, LRRC31, LY6D, PCDH20, PCDH8, PGR, PPP4R4, PTGFR, PTPRZ1, PTX3, S100B, SERPINA6, SFRP1, SLC44A4, TFF1, TTYH1, ZIC1

Column: main.nxml--Unnamed_6
Genes (20): AFF3, AR, BCL11A, CDKN2A, COL2A1, DACH1, ERBB4, ESR1, FOXA1, LRP1B, MUC16, NRK, PGR, POU2AF1, S100A7, TGFBR2, TNFRSF17, WIF1, WNK4, ZNF521
